Paper: PMC10879752
Gene lists read by software from the paper's tables and supplementary files (Rummagene). Names were converted to human gene symbols, whatever the organism studied; row order is not kept.

Column: vbae012_supplementary_data.pdf-4-Glycopeptides; vbae012_supplementary_data.pdf-5-Glycopeptides
Genes (7): GP9 GP2 GTPBP1 CD36 S100A10 GP6 GP5
